Gene lists read by software from the paper's tables and supplementary files (Rummagene). Names were converted to human gene symbols, whatever the organism studied; row order is not kept.

Genes (465): ALDH9A1 ACOX1 RXRA HSPH1 HSD17B10 MTLN ACSF2 ACSL4 PEX5 ECHDC3 PCCA PLA2G2F ABCD1 ACACB CBR4 ACOT4 LCN1 ALOX12B AKT1 CROT CRABP1 FABP2 LDHA S100A10 BDKRB2 ALOX5AP ETFDH BDH2 ACOT11 PCTP APOD ADH6 DPEP3 GPD2 HPGDS ACADSB FABP12 CPT1B APOE ACOX2 SLCO1B1 THEM5 PSME1 MORC2 NUDT7 MMUT OSTC PNPLA2 ACBD5 MAOA HSD17B4 HMGCS1 SLC25A20 ADH1B CHKB REEP6 HCCS ACSM3 DLST PTPRG PON1 SLC27A5 CYP8B1 SDHC ADIPOR2 NMB UROD PCK1 ALDH3A2 D2HGDH ALOX15B TP53INP2 ACOT7 HADH CYP2U1 HMGCS2 PLA2G6 OC90 LIPC RAP1GDS1 CPT2 CYP2C9 CBR1 PEX7 PPARGC1A PRXL2B ADH5 IVD PLA2R1 NCAPH2 SLC22A2 PON3 ELOVL2 YWHAH LGALS1 INMT ACSL5 HAO2 ABCD4 ACSS1 SLC27A6 PCBD1 EPHX2 DBI MID1IP1 PLA2G5 GGT1 TECRL RETSAT SLC27A4 CYP1A2 ELOVL7 OXT PDHA1 HSD17B12 CYP4F2 ACSBG1 ERP29 TPI1 SLCO2B1 TWIST1 ELOVL1 SLC22A8 ABCC1 GPX4 ADH1A PTGS1 SLC22A5 ACSM6 PTGES2 ACOT13 PEX13 PON2 HADHB GPD1 MIF THRSP IDI1 SLCO3A1 PPT1 CYP2C19 UGDH CEL FAAH ACAA2 BMPR1B ABCD3 ACSS2 ACOT9 HACD3 NTHL1 SLC22A9 CD36 PRDX6 PPARD LHCGR CYP2J2 ADIPOQ CRAT HPGD ACOX3 ETFBKMT HADHA RDH16 GSTZ1 ACAT1 OXSM ELOVL3 NMUR2 PLA2G3 PLA2G12A HSD17B8 HACD2 LIPF HACD4 HTD2 SLCO4A1 LCN9 NOS2 SERINC1 AVPR1B DRD3 H2AZ1 AUH MGLL ECI2 ADH4 PCK2 IRS2 CYP4F12 MDH1 ACOT2 G0S2 LCN12 SPX IL1A ACSBG2 PLA2G10 ACAT2 ETFB DECR1 ACLY CYP4A11 PPARG FABP5 TBXAS1 SUCLA2 FABP7 SLC2A1 PTGR2 ABCB11 PHYH ALOX15 CPT1C ANXA1 ACOT1 PLA2G4A ACADVL CA2 RPS6KB1 UROS ACADS ACOXL CIDEA APEX1 SLC5A8 KMT5A P2RX7 SLC22A7 AOC3 BCKDHB SLC27A3 PLA2G4F GRHPR SLC25A1 HSD17B3 PEX2 ACAA1 CYP1B1 CYP2F1 RBP1 GK PLA2G12B ACAD10 DPEP1 LONP2 CYP2D6 NBN ABHD2 ALAD ALDH7A1 MDH2 GK2 ACAD11 MMAA AKR1C3 FADS2 EPHX1 ALOX12 CYP4F22 CYP4F11 LPL DLD HAO1 ACBD4 ADSL AQP7 NTSR1 EHHADH BPHL RBP7 CYP2C8 CRABP2 GPX1 SYK SLC22A6 FABP4 PLA2G2C CYP4F3 LCN15 CA6 MFSD2A ALDH2 IDH3B MLYCD HMGCL CBR3 LIPE SLC22A11 PLA2G15 ALOX5 SUCLG2 ABCD2 MCAT HACL1 PLA2G2E ABCC4 GGT5 PRKAA2 EDN1 CA4 LPIN2 NDUFAB1 SMS PTGES3 SLC27A2 TNFSF11 CYP2A13 SLCO2A1 VNN1 PNPLA8 PLIN5 ACOT6 THEM4 HACD1 LTA4H DPEP2 ACE SLC27A1 METAP1 ECH1 RDH11 MIX23 TNFRSF11A HSD17B7 MAPKAPK2 ECHDC2 NSDHL SCP2 ACBD7 ALDH3A1 ME1 ACBD6 OLAH MCEE ACOT12 ADH7 FASN BLVRA FABP9 ETFA MECR THBS1 PTGIS HSD17B11 PTGES NUDT19 SCD5 ODC1 GABARAPL1 CYP2B6 PRKAB2 PPARA SDHA ECHDC1 AADAT ENO3 PTGR1 PTGDS SLC22A1 PLIN2 GPX2 UBE2L6 FAAH2 PC ACACA PLA2G1B PTGS2 CPOX ACSL3 FADS1 PPT2 ELOVL4 AIG1 AKT2 CYP1A1 CYP2A6 DRD4 CYP2E1 CD1D CYP3A4 PTS CYP4F8 TECR ELOVL5 DHCR24 PECR SLC43A3 DECR2 GLYATL2 ADH1C IDH1 ECHS1 ACSF3 TYSND1 LEP IRS1 PDHB TDO2 HIBCH AWAT1 LPIN3 ALDH1B1 FABP1 PCCB FABP6 ERFE GAD2 PRKAG2 HSDL2 CYP4A22 ACADL ADIPOR1 SLC25A17 SUCLG1 ALDOA PMP2 GCDH ALDH1A1 IDH3G SCD ABHD3 CNR1 P2RX4 AMACR ACO2 ACSL1 RBP2 ADTRP MAP2K6 ABHD1 ALOXE3 HSP90AA1 FMO1 IL1B HACL2 CYP2A7 ELOVL6 GLUL EPRS1 ENO2 LPIN1 ECI1 FIS1 FH GAPDHS DRD2 IL4I1 PLA2G2A ACSL6 SDHD FABP3 PLA2G2D LTC4S PROCA1 CYP4B1 RBP5 NUDT8 ALDH1L2 ACOT8 SESN2 CPT1A SSTR4 GOT2 CRYZ
Column: CAM4-13-e7346-s003.xlsx-Sheet1-ACADM

Genes (76): KMT5A PLA2G15 CPT1A HADHB GCDH HSDL2 PLA2G2A ABCC1 IL4I1 SLCO2B1 ECI2 MDH2 CRYZ ECHDC2 AIG1 SLCO3A1 P2RX7 CBR4 NUDT19 PPARG ANXA1 LTA4H SCD5 HADHA PON1 TWIST1 DLST ACAT2 SLC22A5 PTGES3 SLC43A3 GOT2 AKR1C3 MAPKAPK2 HSD17B4 CPOX CYP4F22 MECR MAOA BCKDHB GABARAPL1 PHYH MDH1 GAPDHS AKT1 ERP29 PLA2G2D ELOVL4 UBE2L6 SYK PPT2 GK ACSL5 CRABP2 HACD3 PROCA1 PON2 MTLN BDH2 GGT1 METAP1 PLIN2 ACOT9 PECR PTPRG SUCLA2 PSME1 ACSF3 PNPLA2 TPI1 PTGR1 IVD CBR1 IDI1 RAP1GDS1 RDH11
Column: CAM4-13-e7346-s001.xlsx-Sheet1-Gene

Paper: PMC11194614
